Paper: PMC5984247
Gene lists read by software from the paper's tables and supplementary files (Rummagene). Names were converted to human gene symbols, whatever the organism studied; row order is not kept.

Column: main.nxml--Mediator
Caption: apical side were found to correlate with TEER, including IL-6, CXCL10, VCAM and MMP7 (**Table 2**)  Significant correlations of inflammatory mediators with TEER following JEV infectionPearson's correlationGCSFIFNβIFNγIL1αIL1βIL4IL6IL8IL10CXCL 10CCL2CXCL9CCL3CCL5TRAILVEGFICAMIFNοMPOVCAMMMP7MMP8MMP9LeptinIL17a
Genes (15): CCL2, CCL3, CCL5, CSF3, CXCL8, CXCL9, IL10, IL4, IL6, MMP7, MMP8, MMP9, MPO, TNFSF10, VEGFA
